Paper: PMC7231464
Gene lists read by software from the paper's tables and supplementary files (Rummagene). Names were converted to human gene symbols, whatever the organism studied; row order is not kept.

Column: jmedgenet-2019-106277.nxml--Gene_s
Caption: CdLS-like phenotype have been described, and interestingly they carried pathogenetic variants in chromatin-associated factors (**table 1**)  Human diseases overlapping Cornelia de Lange syndrome (CdLS)BRD4AFF4ARID1B, ARID1A, ARID2, DPF2, SMARCB1, SMARCA4, SMARCE1, SOX11ANKRD11EP300KMT2A
Genes (5): AFF4, EP300, KMT2A, BRD4, ANKRD11
